Paper: PMC7490907
Gene lists read by software from the paper's tables and supplementary files (Rummagene). Names were converted to human gene symbols, whatever the organism studied; row order is not kept.

Column: 13046_2020_1697_MOESM1_ESM.xlsx-S1-Unnamed_2
Caption: Additional file 1
Genes (17): ARHGEF12, DCUN1D4, DHTKD1, DOCK1, EPB41L2, GRHL2, HACD1, HAGH, KLHL24, MID1, MMD, RBPMS, RUNX1, TRIM33, TRPS1, UBE2K, WDR37
